Paper: PMC7641861
Gene lists read by software from the paper's tables and supplementary files (Rummagene). Names were converted to human gene symbols, whatever the organism studied; row order is not kept.

Column: 12916_2020_1769_MOESM17_ESM.xlsx-Gene-set_analysis-Measurement
Caption: processing and presentation,” “Translocation of ZAP-70 to Immunological synapse,” and “PD-1 signaling” (Additional file **17**)  Additional file 17. Results from MAGMA gene set analyses. FDR = 5% false discovery rate
Genes (156): ABL1 ABL2 ACTB ACTG1 B2M BID CALR CANX CASP3 CASP8 CASP9 CAV1 CCND1 CD247 CD274 CD28 CD3D CD3E CD3G CD4 CD40 CD55 CD74 CD80 CD86 CD8A CD8B CGA CIITA CREB1 CSK CTLA4 CTSB CTSL CTSS CXADR CYCS DAG1 EIF4G1 EIF4G2 EIF4G3 FAS FASLG FYN GZMB HLA-A HLA-B HLA-C HLA-DMA HLA-DMB HLA-DOA HLA-DOB HLA-DPA1 HLA-DPB1 HLA-DQA1 HLA-DQA2 HLA-DQB1 HLA-DQB2 HLA-DRA HLA-DRB1 HLA-DRB5 HLA-E HLA-F HLA-G HSP90AA1 HSP90AB1 HSPA1A HSPA1B HSPA1L HSPA2 HSPA4 HSPA5 HSPA6 HSPA8 ICAM1 IFI30 IFNA1 IFNA10 IFNA13 IFNA16 IFNA17 IFNA2 IFNA21 IFNA4 IFNA5 IFNA6 IFNA8 IFNG IL10 IL1A IL1B IL2 IL4 IL5 IL6 ITGAL ITGB2 KIR2DL3 KIR2DS4 KIR3DL2 KIR3DL3 KLRC1 KLRC2 KLRC3 KLRC4 KLRD1 LAMA2 LCK LGMN LTA MYH1 MYH10 MYH11 MYH13 MYH14 MYH15 MYH2 MYH3 MYH4 MYH6 MYH7 MYH7B MYH8 MYH9 NFYA NFYB NFYC PDCD1 PDCD1LG2 PDIA3 PRF1 PSME1 PSME2 PSME3 PTPN11 PTPN22 PTPN6 RAC1 RAC2 RAC3 RFX5 RFXANK RFXAP SGCA SGCB SGCD SGCG TAP1 TAP2 TAPBP TG TNF TPO TSHB TSHR ZAP70

Column: 12916_2020_1769_MOESM16_ESM.xlsx-eQTL_analysis-Unnamed_5
Caption: part of cis-expression quantitative trait loci (eQTLs) with HLA-DRB5 (GTEx v8, see Additional file **16**)  Additional file 16. Results from eQTL analyses. Summary statistics as downloaded from GTEx v8 (https://gtexportal.org/). Significance thresholds are shown in the column Gene-level P threshold
Genes (25): C4A C4B CCHCR1 CYP21A2 DDAH2 DDR1 HLA-C HLA-DOB HLA-DQA1 HLA-DQA2 HLA-DQB1 HLA-DQB2 HLA-DRB1 HLA-DRB5 LY6G5B MICA MICB NELFE NOTCH4 POU5F1 PRRC2A SKIC2 SLC44A4 TCF19 ZBTB12
